Paper: PMC4755439
Source: Rummagene, which extracts columns of genes from supplementary tables. Genes are given as human symbols even where the study used another organism, and not in the table's order.

Column: dmv051.nxml--Unnamed_11
Genes (8): ANPEP, CD14, CD55, CD59, CD9, CXCR4, KIT, MCAM
